Paper: PMC7988085
Source: Rummagene, which extracts columns of genes from supplementary tables. Genes are given as human symbols even where the study used another organism, and not in the table's order.

Column: Table_2.xlsx-Immuno-Matrix-Pathway-Chemokines
Caption: for specific target genes were designed using the software Oligo Explorer 1.2 (Genelink) ( **Supplementary Table S2**)  Click here for additional data file
Genes (200): ACAA1 ACO1 ACO2 ALDH1L1 BMP1 BMP2K BMP4 BMP6 BMPER BMPR1B BMPR2 CCL11 CCL2 CCL20 CCL26 CCL28 CCL3 CCL3L3 CCL5 CCL7 CD101 CD109 CD151 CD160 CD19 CD1D CD22 CD24 CD248 CD276 CD2BP2 CD300C CD320 CD36 CD37 CD4 CD40 CD44 CD59 CD63 CD68 CD79A CD9 CD93 CD99 CDK1 CDK10 CDK11A CDK11B CDK12 CDK13 CDK14 CDK15 CDK16 CDK17 CDK18 CDK19 CDK2 CDK20 CDK2AP1 CDK2AP2 CDK4 CDK5 CDK5R1 CDK5R2 CDK5RAP1 CDK5RAP2 CDK5RAP3 CDK6 CDK7 CDK8 CDK9 CDKAL1 CDKL1 CDKL2 CDKL3 CDKL4 CDKL5 CSF1R CSPG4 CSPG5 CX3CR1 ENTPD1 FASN FN1 G6PD GFAP GJA1 GLUD1 GOT2 HEPACAM HFE HLA-A HLA-B HLA-C HLA-E HLA-F HLA-G IDH1 IDH2 IDH3B IGF1 IGF1R IGF2 IGF2BP1 IGF2BP2 IGF2BP3 IGF2R IGFBP2 IGFBP3 IGFBP4 IGFBP5 IGFBP6 IGFBP7 IGFLR1 IGFN1 IL11 IL12A IL15 IL17B IL17D IL1A IL1B IL1R1 IL20 IL20RB IL24 IL26 IL32 IL33 IL34 IL6 ITGAM ITM2A KCNJ10 LAMA1 LAMA2 LAMA3 LAMA4 LAMA5 LAMB1 LAMB2 LAMB3 LAMB4 LAMC1 LAMC2 LAMC3 MDH1 MDH2 MERTK MMP1 MMP11 MMP14 MMP15 MMP16 MMP17 MMP19 MMP2 MMP23B MMP24 MMP24-AS1-EDEM2 MMP24OS MMP28 MMP3 MMP8 MMP9 NFIA NFIB NFIX OGDH OLFML3 P2RY1 P2RY11 P2RY12 P2RY14 P2RY2 P2RY4 P2RY6 PDHA1 POLR1G PROS1 PTPRC RGS10 RYR3 S100B SDHA SELPLG SLC1A2 SLC1A3 SLC25A1 SLC25A11 SLC38A2 SOX9 SPI1 TMEM119 TNC TYROBP VIM VTN WIF1

Column: Table_2.xlsx-Immuno-Matrix-Pathway-Unnamed_3
Caption: for specific target genes were designed using the software Oligo Explorer 1.2 (Genelink) ( **Supplementary Table S2**)  Click here for additional data file
Genes (158): AIF1 CD14 CD163 CD163L1 CD164 CD177 CD200 CD200R1 CD226 CD27 CD274 CD28 CD2AP CD302 CD33 CD34 CD38 CD46 CD47 CD55 CD58 CD7 CD70 CD72 CD74 CD79B CD80 CD81 CD82 CD83 CD96 COL10A1 COL11A1 COL12A1 COL14A1 COL15A1 COL16A1 COL17A1 COL18A1 COL1A1 COL1A2 COL21A1 COL22A1 COL25A1 COL27A1 COL28A1 COL3A1 COL4A1 COL4A2 COL4A4 COL5A1 COL5A2 COL5A3 COL6A1 COL6A2 COL6A3 COL6A6 COL7A1 COL8A1 COL8A2 COL9A2 COL9A3 COLEC10 COLEC12 COLGALT1 COLGALT2 CXCL1 CXCL10 CXCL11 CXCL12 CXCL14 CXCL16 CXCL2 CXCL3 CXCL5 CXCL6 CXCL8 GPR34 HK1 HK2 ITGA1 ITGA10 ITGA11 ITGA2 ITGA3 ITGA4 ITGA5 ITGA6 ITGA7 ITGA8 ITGA9 ITGAE ITGB1 ITGB1BP1 ITGB1BP2 ITGB2 ITGB3 ITGB3BP ITGB5 ITGB8 ITGBL1 ITM2B P2RY1 P2RY11 P2RY12 P2RY14 P2RY2 P2RY4 P2RY6 PDGFA PDGFC PDGFD PDGFRA PDGFRB RUNX1 TGFB1 TGFB1I1 TGFB2 TGFB3 TGFBI TGFBR1 TGFBR3 TGFBR3L TGFBRAP1 TIPE1 TIPE3 TLR3 TNFAIP1 TNFAIP2 TNFAIP3 TNFAIP6 TNFAIP8 TNFRSF10A TNFRSF10B TNFRSF10C TNFRSF11A TNFRSF11B TNFRSF12A TNFRSF14 TNFRSF18 TNFRSF19 TNFRSF1A TNFRSF1B TNFRSF21 TNFRSF25 TNFRSF8 TNFRSF9 TNFSF10 TNFSF12 TNFSF13 TNFSF13B TNFSF15 TNFSF18 TNFSF4 TNFSF9 VEGFA VEGFB VEGFC

Column: Table_2.xlsx-Immuno-Matrix-Pathway-Unnamed_7
Caption: for specific target genes were designed using the software Oligo Explorer 1.2 (Genelink) ( **Supplementary Table S2**)  Click here for additional data file
Genes (18): CD14 CD163 CD200 CD274 CSF1 CSF2 CSF3 CTSD CX3CR1 GAS6 IL34 SIGLEC10 SIGLEC11 SIGLEC15 SIGLEC16 SIGLEC9 TLR2 TLR4

Column: fimmu-12-621744.nxml--Pro-inflammatory
Caption: passage numbers while anti-inflammatory cytokine (PGE2, IL-10, and HGF) genes all showed downregulation ( **Table 1**)  mRNA-sequencing data for genes encoding pro-inflammatory cytokines (CXCL10, IL-1β, and IL-6) and anti-inflammatory cytokines (PGE2, IL-10, and HGF) of hASCs. (corresponding to Figures 4D, E )IL1BIL6CXCL10Anti-inflammatoryPTGER2IL10HGF
Genes (6): CXCL10 HGF IL10 IL1B IL6 PTGER2

Column: Table_1.xlsx-Immuno-Matrix-pathway-Metablism_genes
Caption: younger than 45 years old with a body mass index lower than 25 ( **Supplementary Table S1**)  Click here for additional data file
Genes (244): ABCC9 ACAA1 ACO2 ACTA2 ALDH1L1 BECN1 CCL11 CCL13 CCL18 CCL2 CCL25 CCL26 CCL28 CCL3 CCL5 CCL7 CCL8 CD101 CD109 CD160 CD207 CD226 CD24 CD248 CD27 CD300C CD320 CD34 CD37 CD38 CD4 CD44 CD59 CD63 CD68 CD74 CD79A CD81 CD93 CD96 CD99 COL11A2 COL14A1 COL16A1 COL17A1 COL1A1 COL1A2 COL21A1 COL22A1 COL24A1 COL27A1 COL28A1 COL3A1 COL4A6 COL5A1 COL5A2 COL5A3 COL6A3 COL6A6 COL9A2 COL9A3 CSF1R CSPG4 CSPG5 CX3CL1 FASN FH FIS1 FN1 FOXC1 FOXF2 G6PD GFAP GJA1 GLUD1 GOT2 HEPACAM HOXB13 HOXB2 HOXB3 HOXB4 HOXB5 HOXB6 HOXB7 HOXB8 HOXB9 IDH1 IDH2 IDH3B IGF1 IGF1R IGF2 IGF2BP1 IGF2BP2 IGF2BP3 IGF2R IGFBP1 IGFBP2 IGFBP3 IGFBP4 IGFBP5 IGFBP6 IGFBP7 IGFBPL1 IGFLR1 IGFN1 ITGA1 ITGA10 ITGA11 ITGA2 ITGA3 ITGA4 ITGA5 ITGA6 ITGA7 ITGA8 ITGA9 ITGAE ITGAL ITGAM ITGAV ITGB1 ITGB1BP2 ITGB2 ITGB3 ITGB4 ITGB5 ITGB6 ITGB7 ITGB8 ITM2A KCNJ10 KCNJ8 LAMA1 LAMA2 LAMA3 LAMA4 LAMA5 LAMB1 LAMB2 LAMB3 LAMB4 LAMC1 LAMC2 LAMC3 MDH2 MERTK NFIA NFIB NFIX OGDH OLFML3 P2RY1 P2RY11 P2RY12 P2RY14 P2RY2 P2RY4 P2RY6 PDGFRB PDHA1 PFKL PROS1 PTPRC RYR3 S100B SDHA SELPLG SIRT1 SIRT2 SIRT3 SIRT4 SIRT5 SIRT6 SIRT7 SLC1A2 SLC1A3 SLC1A5 SLC25A1 SLC38A2 SOX9 SPI1 SUCLA2 TAGLN TALDO1 TBX18 TFEB TGFA TGFB1 TGFB1I1 TGFB2 TGFB3 TGFBI TGFBR1 TGFBR2 TGFBR3 TGFBR3L TGFBRAP1 TIPE1 TIPE2 TKTL1 TLR3 TMEM119 TNC TNF TNFAIP2 TNFAIP3 TNFAIP6 TNFAIP8 TNFRSF10A TNFRSF10B TNFRSF10C TNFRSF10D TNFRSF11A TNFRSF11B TNFRSF12A TNFRSF13C TNFRSF14 TNFRSF17 TNFRSF18 TNFRSF19 TNFRSF1A TNFRSF1B TNFRSF21 TNFRSF25 TNFRSF4 TNFRSF6B TNFRSF8 TNFRSF9 TNFSF12 TNFSF12-TNFSF13 TNFSF13 TNFSF13B TNFSF14 TNFSF15 TNFSF18 TNFSF4 TNFSF8 TNFSF9 TYROBP VIM VTN WIF1 ZIC1

Column: Table_1.xlsx-Immuno-Matrix-pathway-Unnamed_3
Caption: younger than 45 years old with a body mass index lower than 25 ( **Supplementary Table S1**)  Click here for additional data file
Genes (144): AIF1 BMP1 BMP2 BMP2K BMP3 BMP4 BMP6 BMP8A BMP8B BMPER BMPR1A BMPR1B BMPR2 CD14 CD163 CD163L1 CD177 CD19 CD200 CD200R1 CD22 CD274 CD276 CD28 CD2AP CD302 CD36 CD40 CD46 CD47 CD55 CD58 CD70 CD72 CD80 CD82 CD83 CD9 COL10A1 COL11A1 COL12A1 COL13A1 COL15A1 COL18A1 COL23A1 COL25A1 COL26A1 COL2A1 COL4A1 COL4A2 COL4A3 COL4A4 COL4A5 COL6A1 COL6A2 COL7A1 COL8A1 COL8A2 CXCL1 CXCL10 CXCL11 CXCL12 CXCL14 CXCL16 CXCL2 CXCL3 CXCL5 CXCL6 CXCL8 CXCL9 ENTPD1 GPR34 HFE HLA-A HLA-B HLA-C HLA-DMA HLA-DMB HLA-DOB HLA-DPA1 HLA-DPB1 HLA-DRB1 HLA-E HLA-F HLA-G ITM2B MMP1 MMP10 MMP11 MMP12 MMP13 MMP14 MMP15 MMP16 MMP17 MMP19 MMP2 MMP21 MMP23B MMP24 MMP24OS MMP25 MMP27 MMP28 MMP3 MMP8 MMP9 P2RY1 P2RY11 P2RY12 P2RY14 P2RY2 P2RY4 P2RY6 PDGFA PDGFB PDGFC PDGFD PDGFRA PDGFRB PDGFRL RGS10 RUNX1 SIGLEC10 SIGLEC15 SIGLEC16 SIGLEC9 SMARCA1 SMARCA2 SMARCA4 SMARCA5 SMARCAD1 SMARCAL1 SMARCB1 SMARCC1 SMARCC2 SMARCD1 SMARCD2 SMARCD3 SMARCE1 VEGFA VEGFB VEGFC VEGFD

Column: Table_1.xlsx-Immuno-Matrix-pathway-Unnamed_7
Caption: younger than 45 years old with a body mass index lower than 25 ( **Supplementary Table S1**)  Click here for additional data file
Genes (37): CD14 CD163 CD200 CD274 CSF1 CSF2 CSF3 CTSD CX3CR1 GAS6 IL11 IL12A IL12B IL15 IL17B IL17C IL17D IL18 IL1A IL1B IL1R1 IL20 IL20RB IL24 IL26 IL32 IL33 IL34 IL36B IL6 SIGLEC10 SIGLEC11 SIGLEC15 SIGLEC16 SIGLEC9 TLR2 TLR4
